Gene lists read by software from the paper's tables and supplementary files (Rummagene). Names were converted to human gene symbols, whatever the organism studied; row order is not kept.

Genes (16): HLA-A, HLA-B, HLA-C, HLA-DMA, HLA-DMB, HLA-DOA, HLA-DOB, HLA-DPA1, HLA-DPB1, HLA-DQB2, HLA-DRA, HLA-DRB1, HLA-E, HLA-F, HLA-G, ID1
Column: mmc3.xlsx-Table_S3-Table_S8_Diversity_of_HLA_gene_expression_between_healthy_and_periodontitis_samples
Caption: Multimedia component 3

Paper: PMC10746518
